Paper: PMC4299303
Source: Rummagene, which extracts columns of genes from supplementary tables. Genes are given as human symbols even where the study used another organism, and not in the table's order.

Column: TSWJ2015-352638.nxml--Chemical_compound
Caption: the chemical constituents of basil essential oil in the accessions and cultivars under study (**Table 3**)  Correlation coefficients for the most abundant chemical constituents in basil essential oilC1C2C3C4C5C6C7C8C9C10C11C12C13C14
Genes (9): C12orf57, C2, C3, C4A, C5, C6, C7, C9, SUPT20H
